Source: Rummagene, which extracts columns of genes from supplementary tables. Genes are given as human symbols even where the study used another organism, and not in the table's order.

Genes (27): ALG10, CCSER1, CDH2, CNTNAP2, CPXCR1, CSMD1, CSMD3, CTNNA2, CWH43, DAB1, DLG2, DMD, DPP10, EDIL3, EMB, ERBB4, GLIS3, LCORL, LINGO2, LRFN5, LRP1B, NPAS3, PROS1, PTCHD4, ROBO1, TCAF2, TRHDE
Column: mmc4.pdf-13-Unnamed_0

Genes (32): ADGRL2, CACNA2D3, CDH8, CPS1, DAB1, DDX10, DIPK2A, DIS3L2, DLGAP1, DNM3, DPP10, EDIL3, EPHA3, FBXL13, FRG2B, HS3ST4, HYDIN, KIF4B, LINGO2, LRFN5, LRRTM4, NEGR1, NRG1, NSUN3, OTOL1, PARD6G, PLEKHG4B, PROS1, PTCHD4, PTPRD, RBFOX1, TMTC2
Column: mmc4.pdf-13-Unnamed_1

Genes (33): ACBD6, ALX1, ANKRD13C, ARHGAP17, ATL3, BMP4, C12orf56, CACNA2D1, CARD11, CCDC125, CDH19, CEACAM3, CTTNBP2, CYRIA, DAB1, EDA, FCHSD2, FGGY, FIGN, FN1, FRG2B, FRK, GALR1, GHSR, GRM1, HCN1, HIVEP3, HS3ST3B1, HTR1B, LRRC8D, MAP1LC3C, STRN, UGT1A10
Column: mmc4.pdf-13-Unnamed_2

Paper: PMC12396433
